Paper: PMC9723993
Gene lists read by software from the paper's tables and supplementary files (Rummagene). Names were converted to human gene symbols, whatever the organism studied; row order is not kept.

Column: jcav13p3533.nxml--Unnamed_0
Caption: 9 endometrial cancer cell lines (described above) using the RT2 Profiler PCR microarray (Table **1**)  Differential expression of tight junction genes in a panel of endometrial cancer cell linesGeneACTN2CLDN-3CLDN-4F11RTJP3CLDN-1CLDN-5CLDN-6CLDN-7CLDN-8CLDN-16OCLNLLGL2TIAM1ESAMCGNEPB41INADLMLLT4PARD6APARD6BPECAM1PRKCI
Genes (16): F11R, PARD6B, EPB41, ESAM, PATJ, CLDN7, OCLN, CGN, TIAM1, PRKCI, TJP3, LLGL2, ACTN2, AFDN, PARD6A, PECAM1
